Paper: PMC11564563
Source: Rummagene, which extracts columns of genes from supplementary tables. Genes are given as human symbols even where the study used another organism, and not in the table's order.

Column: 41419_2024_7234_MOESM1_ESM.docx-1-Gene_Symbol
Genes (6): ADIPOQ, FABP4, LPL, PLIN1, PLTP, RXRA
